Paper: PMC10960018
Source: Rummagene, which extracts columns of genes from supplementary tables. Genes are given as human symbols even where the study used another organism, and not in the table's order.

Column: 41467_2024_46928_MOESM4_ESM.xlsx-iBAQ_value-Gene_name
Genes (818): A1BG AAK1 AARS1 ABLIM1 ABLIM2 ABRAXAS2 ACADM ACADVL ACAT1 ACCSL ACLY ACO2 ACOT4 ACOT9 ACSL1 ACSS2 ACTB ACTC1 ACTL6A ACTN1 ACTN2 ACTN4 ACTR2 ACTR3B ADAMTSL4 ADD1 ADSS1 AFDN AGAP1 AGK AGL AGRN AHNAK AHSG AK1 AK3 ALB ALYREF AMBP ANK3 ANKRD1 ANKS1A ANP32A ANXA1 ANXA11 ANXA6 ANXA7 AP2A1 AP2B1 AP3B1 API5 APOA1 APOA4 APOBEC2 APOE APPL1 APPL2 ARFGEF2 ARHGAP18 ARHGDIA ARID4A ARVCF ASPN ATG16L1 ATG3 ATP1A1 ATP2A2 ATP5F1A ATP5F1B ATP5MF ATP5MK ATP5PO ATP6V1H ATXN2 AXDND1 BAG2 BAG3 BAG6 BCL2L13 BGN BIN2 BLTP1 BTF3 BZW1 BZW2 C1QBP C3 C4A CAB39 CACYBP CALD1 CAMK2B CAMK2D CAMKK2 CAND2 CAP1 CAP2 CAPN1 CAPNS1 CAPRIN1 CAPZB CASP7 CASQ2 CAST CAVIN1 CBR4 CCDC141 CCDC80 CCT2 CCT3 CCT4 CCT5 CCT6A CCT7 CCT8 CD55 CDC37 CDH2 CDK16 CDK18 CDK5RAP1 CELF2 CEP290 CFAP68 CFH CFL2 CFTR CHCHD10 CHCHD2 CHN1 CIBAR1 CILP CIP2A CKB CKM CKMT2 CLASP1 CLIC4 CLTC CLU CMYA5 CNN1 CNN2 CNOT1 COG3 COL12A1 COL14A1 COL15A1 COL18A1 COL1A1 COL21A1 COL3A1 COL4A2 COL5A1 COL5A2 COL6A1 COL6A2 COL6A3 COL6A5 COL6A6 COL8A1 COMMD6 COMMD9 COPS3 COPS4 COPS7A COPZ1 COQ9 CORO1B COX5A COX5B COX6B1 COX7A1 COXFA4 CP CPN2 CPNE1 CPNE3 CPSF6 CPSF7 CPT1B CRIP2 CRK CRKL CRYAB CRYBG3 CSDE1 CSE1L CSNK1A1 CSRP3 CSTF2 CSTF2T CTNNA1 CTNNA2 CTNNA3 CTNNB1 CTNND1 CTRC CTTN CUL1 CUL3 CUL4A CYCS DAZAP1 DBNL DCLK1 DCN DCTN1 DCXR DDX1 DDX17 DDX39B DDX3X DDX6 DENND4B DES DHRS4 DHX15 DHX8 DLD DMD DNAJA2 DNM2 DPY30 DPYSL2 DPYSL3 DR1 DRAP1 DSC2 DSG2 DSP DST DTNA DYNC1H1 DYNC1LI1 DYNC1LI2 ECH1 ECHS1 ECI2 ECM1 ECPAS ECRG4 EDF1 EEF1A1 EEF1A2 EEF1D EEF1G EEF2 EFEMP1 EFHD1 EGFL7 EHBP1 EHBP1L1 EHD1 EHD2 EHD4 EIF1 EIF3A EIF3F EIF3G EIF4B EIF4G1 EIF4G3 EIF4H EIF5A ELN ELP4 EMILIN1 EMILIN2 EMILIN3 ENAH ENDOG ENO3 EPB41L3 EPN2 EPN3 EPS15 ERBB2 ERH ERP44 EWSR1 EXO5 EZR F9 FAM120A FARSA FARSB FASN FBLN1 FBLN2 FBLN5 FBN1 FBN2 FBXO7 FERMT2 FETUB FGA FGB FGD4 FGG FHL1 FHL2 FHOD3 FILIP1 FKBP3 FLII FLNA FLNC FLRT1 FN1 FN3K FNDC1 FRY FUBP1 FUS FXR1 G6PD GAK GALK1 GAPDH GATD3 GBE1 GCN1 GDI2 GGA1 GGA2 GIGYF1 GIT2 GLRX3 GMPR GNAS GNB4 GOLGA4 GON7 GOT2 GPT GPX3 GSDMD GSN GTF2A1 GYG1 GYS1 H2BC5 H3-3A HADH HAPLN3 HBB HDAC10 HDAC6 HEATR5B HMCN2 HMGCL HNRNPA2B1 HNRNPA3 HNRNPAB HNRNPC HNRNPD HNRNPDL HNRNPF HNRNPH1 HNRNPK HNRNPR HNRNPU HOMER1 HOMER2 HOOK3 HRG HS1BP3 HSD17B10 HSD17B8 HSP90AA1 HSP90AB1 HSPA1B HSPA4 HSPA8 HSPB1 HSPB6 HSPE1 HSPG2 HTT HUWE1 IARS2 IDH2 IDH3G IGBP1 IQGAP1 ISOC2 IST1 ISYNA1 ITGB1 ITGB1BP2 ITIH1 ITIH2 ITIH3 ITIH4 ITIH5 KANK2 KHSRP KIF13B KIF5B KLKB1 KNG1 KPNA1 KPNA4 KPNA6 KTN1 KYAT3 LAMA2 LAMA3 LAMA4 LAMB1 LAMB2 LAMC1 LASP1 LCP1 LDB3 LGALS1 LIMCH1 LMCD1 LMNA LMO7 LMOD2 LONP1 LOXL2 LPL LPP LRRFIP2 LSM14A LTBP1 LTBP2 LTBP4 LUM LYSMD1 MACF1 MACROD1 MAP1B MAP1S MAP4 MAPRE1 MAPRE2 MAPRE3 MAPT MATN2 MATN4 MATR3 MAVS MB MDH2 MDP1 MFAP2 MFAP4 MFAP5 MGLL MINDY1 MLIP MMRN2 MPC1 MPP7 MRI1 MSN MSRB3 MT-CO2 MTSS2 MVB12B MVP MYBBP1A MYBPC3 MYH10 MYH11 MYH13 MYH14 MYH7 MYL2 MYL3 MYO18B MYO1C MYOM1 MYOM2 MYOM3 MYOT MYOZ2 MYPN MYZAP NACA NAP1L4 NCBP1 NDEL1 NDRG2 NDRG4 NDUFA10 NDUFS5 NDUFS7 NEBL NES NEXN NHLRC2 NIBAN1 NID1 NID2 NIT2 NLRX1 NOL3 NONO NPM1 NPNT NRAP NSFL1C NT5C1A NT5C2 NUCB1 NUCLEOLIN NUDC NUDT21 NUDT3 NUMA1 NUP155 NUP214 OBSCN OGA OGN OLA1 OPTN OSBPL9 OSTF1 OTUB1 OXSR1 P4HB PABPC1 PABPC4 PACSIN2 PACSIN3 PAIP1 PALLD PALM2AKAP2 PALMD PANK4 PAPLN PARP1 PARVA PARVB PCBP1 PCBP2 PCP4 PCSK9 PDCD5 PDCD6IP PDE3A PDE4D PDLIM1 PDLIM2 PDLIM3 PDLIM4 PDLIM5 PDLIM7 PDXK PEA15 PFKFB2 PFKL PFKM PGAM1 PGAM2 PGM5 PHKA1 PHLDB1 PHPT1 PICALM PIP5K1B PITHD1 PKIA PKM PKP2 PLAA PLCB3 PLEC PLEKHA7 PLG PLIN4 PLPBP PODN POPDC1 POSTN PPA2 PPIA PPM1E PPM1F PPME1 PPP1CA PPP1CB PPP1CC PPP1R12A PPP1R12B PPP1R13L PPP1R14C PPP1R7 PPP2R1A PPP3CA PRDX1 PRDX2 PRDX5 PRELP PREP PRKAR1A PRKAR2A PROB1 PRRC1 PSMC4 PSMC6 PSMD2 PSMD5 PSPC1 PTBP1 PTGR3 PTK2 PUF60 PURA PXDN PXN PYGB PYGL PYGM QARS1 QSOX1 RAB2A RAD23A RAD23B RALGAPB RAN RAP1B RAPH1 RBL2 RBMX RBPMS RETN RFTN1 RILP RILPL1 RNF123 RNH1 ROCK1 RPAP1 RPLP1 RPS2 RPSA RSU1 RTCA RTKN2 RTN4 RTRAF RUFY2 RYR2 SARS1 SCN2A SCN3A SCRIB SCRN3 SDHA SEC23A SEC24A SEC24C SEC31A SEMA6A SEPTIN2 SEPTIN7 SEPTIN8 SERPINA1 SERPINB2 SERPINC1 SERPINF2 SERPINH1 SET SF3B1 SFPQ SGTA SH3BGR SH3GL1 SLC25A3 SLC25A4 SLC25A5 SLC27A1 SLC8A1 SLK SLMAP SLX9 SMPX SMTN SMYD1 SNRNP200 SNRNP70 SNTB2 SNX27 SNX9 SOD2 SOD3 SON SORBS1 SORBS2 SPAG8 SPAST SPON1 SPR SPTAN1 SPTB SPTBN1 SRSF1 SRSF10 SRSF3 SRSF7 ST13 ST6GALNAC2 STAT1 STAT6 SUB1 SUCLA2 SUGT1 SUMO2 SVIL SYNCRIP SYNM SYNPO SYNPO2 SYNPO2L SYNRG TAF15 TAGLN TAGLN2 TANC1 TARDBP TAX1BP3 TBCB TBCD TBCE TCAP TCP1 TDRD3 TF TFG TGFB1I1 TGFBI TGM2 THBS4 THSD4 TIA1 TIAL1 TINAG TINAGL1 TJP1 TLN1 TLN2 TMCO5A TNC TNNC1 TNNI3 TNNT2 TNS1 TNXB TOLLIP TOM1 TOM1L2 TOR1AIP1 TPM1 TPM2 TPM3 TPPP TPPP3 TPR TRIM55 TRIP10 TUBA1A TUBA1B TUBA4A TUBA8 TUBB TUBB4B TWF2 TXNRD1 U2AF2 UBA1 UBAC1 UBAP2L UBE2D1 UBE2D2 UBR4 UBXN6 UFL1 UGGT1 UMPS UNC45B UPF1 USO1 USP15 USP24 USP5 USP7 USP9X UTRN VBP1 VCAN VCL VCP VIM VPS35 VPS37B VTN VWA1 VWF WAS WDR1 WDR7 XPO1 XPO4 XPO5 YBX1 YBX3 YWHAG YWHAH YWHAQ YWHAZ ZYX

Column: 41467_2024_46928_MOESM8_ESM.xlsx-Fig_4-Unnamed_2
Genes (2496): AARS1 AASS ABCA8 ABCB6 ABCC3 ABCC4 ABCD2 ABCG1 ABCG4 ABRA ABTB3 ACADL ACAP1 ACBD4 ACBD7 ACE ACE2 ACHE ACOT11 ACP5 ACRBP ACTA1 ACTA2 ACTB ACTC1 ACTG1 ACTG2 ACTN2 ACTRT3 ACVRL1 ACY1 ADAM11 ADAM12 ADAM19 ADAM21 ADAM33 ADAM8 ADAM9 ADAMTS12 ADAMTS14 ADAMTS17 ADAMTS19 ADAMTS2 ADAMTS4 ADAMTS5 ADAMTS8 ADAMTSL4 ADAMTSL5 ADCY2 ADCY8 ADGRA2 ADGRF5 ADGRG1 ADGRG2 ADGRL4 ADHFE1 ADM ADM2 ADORA1 ADRA1B ADRA1D ADRA2A ADRA2B ADRA2C ADRB1 ADRB3 AFF2 AFG1L AGER AGTPBP1 AGXT AHNAK2 AHR AK4 AK5 AK8 AKAP19 AKAP6 AKR1C1 AKR1C3 ALDH1A3 ALDH1B1 ALDH1L1 ALDH1L2 ALDH3B1 ALDOA ALDOC ALG2 ALG3 ALG5 ALK ALOX12B ALOX15 ALOX5 ALOX5AP ALPL AMH AMIGO2 AMOT AMOTL2 AMPD3 AMPH AMY2B ANG ANGPT1 ANGPTL2 ANGPTL4 ANK1 ANKH ANKLE1 ANKRD1 ANKRD18A ANKRD18B ANKRD2 ANKRD26 ANKRD33 ANKRD37 ANKRD44 ANKRD53 ANKRD63 ANLN ANO4 ANO5 ANO7 ANPEP ANXA2 ANXA3 AOC2 AOC3 AP1S3 AP3B2 APBA2 APC2 APCDD1 APCDD1L APELA APLN APLNR APOA4 APOBEC2 APOBEC3D APOBEC3H APOC1 APOD APOE APOL1 AQP11 AQP3 AQP7 AQP8 AR ARAP3 ARC AREG ARFGEF3 ARG2 ARHGAP11A ARHGAP11B ARHGAP18 ARHGAP24 ARHGAP45 ARHGDIB ARHGEF16 ARHGEF26 ARHGEF3 ARHGEF37 ARHGEF6 ARID3B ARID5B ARK2C ARL10 ARL11 ARMC12 ARMH4 ARRDC2 ARRDC4 ARSI ARSJ ARSL ART5 ARTN ASAP2 ASB10 ASB11 ASF1B ASIC2 ASIC3 ASIP ASNS ASPG ASPHD1 ASPM ASPRV1 ATAD2 ATAD5 ATF5 ATF7IP ATG9B ATL1 ATOH8 ATP2B1 ATP2B4 ATP6V0B ATP6V0D2 ATP6V1E2 ATP8A1 ATRX AURKB AURKC AUTS2 AZGP1 B3GALT1 B3GAT1 B3GNT2 B3GNT4 B3GNT5 B3GNT7 B3GNT8 B4GALNT1 B4GALNT4 BAALC BAIAP3 BARD1 BARX1 BARX2 BCAN BCAR3 BCAT1 BCHE BDH1 BDKRB1 BEND5 BEX1 BEX2 BEX5 BGN BHLHA15 BHLHE40 BHLHE41 BICD1 BICDL1 BIRC5 BLM BMAL2 BMP1 BMP10 BMP2 BMP4 BMPER BNIP3 BRCA1 BRCC3 BRINP2 BRINP3 BRIP1 BRME1 BRSK2 BSPRY BTK BUB1 BUB1B C10orf71 C11orf21 C12orf60 C14orf180 C18orf54 C19orf38 C19orf67 C19orf81 C1QL3 C1QL4 C1QTNF4 C1QTNF5 C1R C1orf115 C1orf162 C1orf53 C20orf202 C21orf140 C2orf15 C2orf72 C2orf81 C4A C4B C4orf33 C5orf34 C5orf63 C7 C8G C8orf88 CA11 CA12 CA13 CA2 CA3 CA8 CA9 CABLES1 CABP1 CABYR CACNA1C CACNA1I CACNA2D1 CACNA2D3 CACNG4 CACNG6 CACNG7 CALB2 CALCA CALD1 CALHM2 CALHM5 CALHM6 CALR CAMK2D CAMK2N1 CAMK2N2 CAMSAP3 CAND2 CANX CAPN14 CAPN3 CARMIL2 CASP1 CASP4 CASQ2 CATSPER2 CATSPER3 CAV3 CAVIN2 CAVIN3 CAVIN4 CBLN1 CBLN2 CCBE1 CCDC148 CCDC163 CCDC17 CCDC18 CCDC184 CCDC30 CCDC33 CCDC60 CCDC68 CCDC74A CCDC80 CCDC85A CCDC88B CCKBR CCL2 CCL21 CCL26 CCL3 CCL4 CCN1 CCN2 CCN4 CCNA2 CCNB1 CCNB2 CCND1 CCNO CCR10 CCSER1 CCSER2 CD248 CD300A CD300C CD36 CD40 CD44 CD68 CD70 CDC20 CDC25B CDC42EP1 CDC42EP3 CDC45 CDC6 CDC7 CDCA3 CDCA5 CDCA7 CDCA7L CDCA8 CDCP1 CDH11 CDH13 CDH15 CDH4 CDH6 CDHR2 CDHR3 CDK1 CDK14 CDK2AP2 CDK5R2 CDKN2A CDKN2B CDKN2C CDKN3 CDON CDT1 CDYL2 CEACAM21 CEBPA CEBPD CEL CELF4 CELF5 CELF6 CEMIP2 CEND1 CENPA CENPE CENPF CENPH CENPI CENPK CENPL CENPM CENPN CENPO CENPQ CENPU CENPW CEP15 CEP152 CEP55 CERKL CERS5 CFAP410 CFAP53 CFAP74 CFAP96 CFD CFI CFLAR CGA CGB7 CGN CHAC1 CHAF1A CHAF1B CHEK1 CHEK2 CHI3L1 CHODL CHRDL1 CHRFAM7A CHRM1 CHRNB4 CHST15 CHST2 CHSY3 CHTF18 CIART CILP CILP2 CIP2A CISD2 CIT CITED1 CKAP2 CKAP2L CLCNKA CLDN1 CLDN11 CLDN15 CLDN3 CLDN4 CLEC11A CLEC1A CLEC2D CLEC4C CLIC2 CLIC5 CLK1 CLMP CLSPN CLU CMBL CMC4 CMKLR1 CMKLR2 CMPK2 CMTM5 CMYA5 CNIH3 CNKSR3 CNNM1 CNNM3 CNPY3 CNRIP1 CNTLN CNTN1 CNTN4 COL11A1 COL12A1 COL14A1 COL15A1 COL1A1 COL1A2 COL21A1 COL22A1 COL24A1 COL25A1 COL26A1 COL2A1 COL3A1 COL4A1 COL4A2 COL5A1 COL5A2 COL5A3 COL6A2 COL6A3 COL8A1 COL9A1 COL9A3 COLEC10 COLEC12 COQ3 CORO1A CORO2B CORO7 COTL1 COXFA4L2 CPA1 CPAMD8 CPEB1 CPLX1 CPM CPNE4 CPNE5 CPNE7 CPNE8 CPQ CPXM2 CPZ CRABP1 CREB3L1 CREB5 CREG1 CREG2 CRELD2 CRHBP CRIM1 CRIP3 CRISPLD1 CRISPLD2 CRLF1 CRMP1 CRPPA CRTAC1 CRYAB CRYM CSGALNACT1 CSMD2 CSPG5 CSRNP1 CSRP2 CTH CTHRC1 CTNNA3 CTSK CTSV CTXN1 CUX1 CUX2 CX3CL1 CXCL1 CXCL14 CXCL16 CXCL8 CXCR4 CYB561 CYB5R2 CYBRD1 CYP11A1 CYP17A1 CYP1A1 CYP1B1 CYP26A1 CYP2J2 CYRIA CYSRT1 CYTL1 CYYR1 DACH1 DACH2 DAPL1 DBF4 DCBLD1 DCLK2 DCN DCST2 DDIAS DDIT3 DDIT4 DDIT4L DDX25 DDX41 DDX60L DEDD2 DEGS2 DENND1C DENND6B DEPDC1 DEPDC1B DERL3 DES DGKI DGKK DHDH DHFR DHRS13 DHRS2 DHRS3 DHRS7C DHRS9 DIAPH2 DIAPH3 DIO3 DIPK1C DIPK2A DISP3 DKK1 DKKL1 DLC1 DLGAP5 DLK1 DLK2 DLL3 DLX1 DLX2 DLX3 DLX4 DMC1 DMD DMGDH DNA2 DNAI3 DNAJB11 DNAJB2 DNAJB9 DNAJC25 DNAJC3 DNER DOCK10 DOCK6 DOK3 DOK5 DOK7 DPP10 DPP4 DPP6 DPPA4 DPT DPYD DPYSL3 DPYSL5 DRAM1 DRD1 DRD2 DRD4 DSCC1 DTD1 DTL DTWD2 DTX3L DUOX2 DUOXA1 DUOXA2 DUSP2 DUSP23 DUSP4 DUSP9 DYNLT5 E2F2 E2F7 E2F8 EBF3 EBI3 ECE2 ECRG4 ECT2 EDEM1 EDIL3 EDN1 EDN3 EDNRB EEF1AKMT3 EFEMP1 EFNA3 EFNA4 EFNA5 EFR3A EFS EGFL6 EGFL7 EGFLAM EGFR EGLN1 EGLN3 EGR2 EGR3 EHD2 EIF1 EIF4EBP1 ELAC1 ELAPOR2 ELAVL3 ELF4 ELK3 ELN ELOVL6 ELOVL7 EMCN EME2 EMILIN1 EMILIN2 EMILIN3 EMP1 ENC1 ENG ENO1 ENO2 ENPEP ENPP2 EPAS1 EPB41L2 EPHA2 EPHA3 EPHB2 EPN3 EPOP EPSTI1 ERAP2 ERBB3 ERCC6L ERI2 ERICH2 ERICH5 ERO1A ERO1B ERRFI1 ESCO2 ESPL1 ESPN ESRRG ETS1 EVA1B EXO1 EXOC3L2 EXOC3L4 EXOC6B EXTL1 EYA4 F12 F2RL1 F2RL2 F3 F8 FAAH2 FAAP24 FABP2 FABP3 FABP5 FABP7 FADS6 FAIM2 FAM107A FAM110C FAM111A FAM111B FAM151A FAM162A FAM163A FAM167A FAM234B FAM43B FAM78B FAM89A FANCD2 FANCG FANCI FANK1 FAP FASTKD1 FAT1 FBLL1 FBLN1 FBLN5 FBLN7 FBN1 FBXL16 FBXL22 FBXL8 FBXO2 FBXO5 FCER1A FCHO1 FCRLA FEN1 FER1L6 FES FGD4 FGF1 FGF13 FGF16 FGF2 FGF23 FGF7 FGF9 FGFBP3 FHL1 FHL2 FHOD1 FIBCD1 FIBIN FICD FILIP1L FJX1 FKBP11 FKBP2 FLI1 FLNB FLRT2 FLT1 FMN1 FMN2 FMNL1 FMNL2 FMOD FN1 FNDC5 FOS FOSL1 FOSL2 FOXC1 FOXD1 FOXG1 FOXH1 FOXM1 FOXS1 FREM1 FRK FRMD4A FRMD6 FRMPD3 FRMPD4 FRZB FSBP FSCN2 FST FSTL3 FTCD FTL FUT1 FXYD5 FXYD7 FZD2 FZD5 G0S2 G6PD GAB1 GABRA2 GABRE GAD1 GADD45B GAL GAL3ST1 GALNT12 GALNT14 GALNT17 GALNT6 GAPDH GAREM2 GAS1 GAS2 GAS2L3 GAS7 GASK1B GATA3 GBGT1 GBP2 GBX2 GCHFR GCNT1 GCNT2 GDAP1L1 GDF10 GDF15 GDF3 GDF5 GEM GEN1 GHDC GHR GINS1 GINS2 GINS3 GJA1 GJA4 GJA5 GJB2 GJC1 GJC2 GLB1L2 GLI1 GLIPR1 GLIS3 GLS2 GLT1D1 GLT8D2 GLUD2 GMFG GNAZ GNG12 GNG2 GNG4 GNRH1 GOLGA8A GPAT2 GPATCH4 GPC3 GPC4 GPD1L GPI GPM6B GPR158 GPR20 GPR37 GPR50 GPRC5A GPRC5C GPRIN1 GPRIN3 GPSM3 GPT GPT2 GPX5 GRB14 GREM1 GREM2 GRIA1 GRIA3 GRIA4 GRID1 GRIN2A GRIN2D GRM2 GSAP GSDME GSTO2 GSTT2B GTF2H2C_2 GTSE1 GUCA1A GUK1 H1-4 H2AC11 H2AC8 H2BC15 H2BC18 H2BC26 H3C13 H3C6 HACD4 HAMP HAP1 HAPLN1 HAPLN2 HAS2 HASPIN HAUS8 HBD HBQ1 HCN1 HCN4 HDAC9 HECA HECW2 HELLS HERC5 HERC6 HERPUD1 HEXIM2 HEY2 HEYL HFE HIC1 HID1 HIF1A HILPDA HJURP HLA-B HLA-C HLA-DPA1 HLA-DPB1 HLA-DQB1 HLA-DRB1 HLA-G HLX HM13 HMGA2 HMMR HMOX1 HOGA1 HOMER2 HOPX HOXA2 HOXA3 HOXA4 HOXA5 HOXA7 HOXA9 HOXB1 HOXB5 HOXB6 HOXB7 HOXB8 HOXB9 HOXC4 HOXC6 HOXC8 HOXC9 HPD HPGD HPX HRCT1 HRH1 HRK HS3ST3A1 HS3ST4 HS6ST3 HSD11B1 HSD17B7 HSF4 HSP90B1 HSPA13 HSPA1L HSPA5 HSPA6 HTR1B HTR3A HTR7 HTRA3 HYDIN HYLS1 HYOU1 ICA1L ICAM1 ICAM4 ICAM5 ID4 IER3 IFI30 IFI44 IFI44L IFIT2 IFIT3 IFITM1 IFITM10 IFITM2 IFITM3 IGDCC3 IGDCC4 IGF1 IGFALS IGFBP2 IGFBP3 IGFBP5 IGFBP7 IGSF5 IGSF9 IGSF9B IL11 IL12RB2 IL17D IL17RD IL1R1 IL20RA IL20RB IL22RA1 IL23A IL25 IL27RA IL2RB IL31RA IL32 IL33 IL33R IMPA2 INA INAVA INCENP INHA INHBA INHBE INKA1 INPP4B INPP5F INSIG2 INSYN1 INSYN2B IP6K3 IQANK1 IQGAP1 IQGAP2 IQGAP3 IRAK3 IRF7 IRF8 IRX3 IRX5 ISG20 ISL1 ISLR ISM2 ITGA1 ITGA11 ITGA2 ITGA4 ITGA8 ITGA9 ITGAX ITGB3 ITM2A ITPKA ITPKB ITPR2 ITPR3 ITPRIPL2 IZUMO4 JAG1 JAM2 JAZF1 JOSD2 KANK2 KANK4 KATNAL2 KAZALD1 KBTBD13 KBTBD8 KCNA4 KCNA7 KCNAB1 KCNAB3 KCNE2 KCNE4 KCNG1 KCNH7 KCNIP2 KCNIP3 KCNIP4 KCNJ12 KCNJ14 KCNJ5 KCNK1 KCNK6 KCNK9 KCNMA1 KCNMB1 KCNN2 KCNQ1 KCNQ2 KCNQ3 KCNS3 KCTD12 KCTD13 KCTD16 KCTD8 KDELR2 KDM3A KIAA0319 KIAA1217 KIAA1549L KIAA1586 KIF11 KIF14 KIF15 KIF18A KIF18B KIF1C KIF20A KIF20B KIF22 KIF23 KIF2C KIF4A KIF5A KIF5C KIFC1 KIRREL1 KISS1R KITLG KLF4 KLF5 KLHDC7A KLHDC7B KLHL13 KLHL14 KLHL31 KLHL32 KLHL35 KLHL41 KLRC2 KLRC3 KLRG1 KLRK1 KNL1 KNTC1 KRABD3 KREMEN2 KRT19 KRT32 KRT7 KRT80 KRT81 KRT86 KRTAP5-1 KRTCAP2 KYNU L1CAM L1TD1 LACC1 LAMA1 LAMB3 LAMP3 LAMP5 LARGE2 LASP1NB LAYN LCA5L LCN10 LCP1 LDB2 LDHA LEFTY2 LFNG LGALS1 LGALS3 LGR4 LGR5 LHX1 LIG1 LILRB3 LIMA1 LIMCH1 LIMS2 LIN28A LIN7A LIN7B LIN9 LIPA LIPH LIX1 LMCD1 LMO1 LMO7 LMOD2 LMOD3 LMTK3 LOC728392 LOX LOXL2 LPAR1 LPL LRAT LRATD1 LRATD2 LRRC15 LRRC17 LRRC2 LRRC26 LRRC32 LRRC39 LRRC4 LRRC4B LRRC56 LRRC73 LRRC8B LRRC8E LRRCC1 LRRK2 LRRN2 LRRN3 LRRN4 LRRTM1 LRRTM3 LSAMP LSP1 LSR LST1 LTBP2 LTBR LUM LYG1 LYL1 LYPD6B LYZL4 LZTFL1 LZTS1 MAB21L3 MAD2L1 MAF MAFA MAFB MAFF MAGEE1 MAGEL2 MAGI1 MAGT1 MAL2 MALL MAMDC2 MANEAL MANF MAP1LC3A MAP1LC3B MAP1LC3B2 MAP3K1 MAP3K5 MAP3K9 MAP4K1 MAP4K4 MAP6 MAPK11 MAPT MARCKS MASTL MATN3 MB MBNL1 MBOAT7 MC5R MCAM MCEMP1 MCF2L2 MCHR1 MCM10 MCM2 MCM4 MCM5 MCM7 MCM8 MDGA2 ME3 MECOM MED12L MEDAG MEGF10 MEI1 MELK MELTF MESP1 MEST MET MFAP4 MFNG MFSD2A MGAT2 MGAT4A MGAT4C MGP MICAL2 MIF MIF4GD MIIP MIS18BP1 MIXL1 MKI67 MLPH MME MMP1 MMP10 MMP14 MMP16 MMP17 MMP2 MMP23B MMP24 MMP3 MMP9 MND1 MOB3B MOCOS MORN3 MOXD1 MPP2 MPP3 MRAP2 MREG MROH6 MSC MSTO1 MSX1 MSX2 MT1F MT1G MT1X MT2A MT3 MTCP1 MTFP1 MTFR1 MTFR2 MTHFD1 MTHFD2 MTUS1 MUC20 MVP MX1 MXRA5 MYBL1 MYBL2 MYBPC3 MYBPH MYBPHL MYC MYCL MYCN MYDGF MYH14 MYH15 MYH7 MYH7B MYH8 MYL1 MYL2 MYLK MYO10 MYO1D MYO5B MYO6 MYOM2 MYOT MYOZ1 MYOZ2 MYOZ3 MYPN MYRF MZB1 MZT2A NAB2 NABP1 NAGS NALF1 NANS NAPSA NAV1 NAV2 NBL1 NCALD NCAPG NCAPG2 NCAPH NCCRP1 NDC80 NDNF NDP NDRG1 NEB NEBL NECAB1 NEDD9 NEFH NEFL NEFM NEIL3 NEK2 NEK8 NELL2 NET1 NETO1 NETO2 NEU3 NEU4 NEURL1 NEURL1B NEXN NFE2L3 NFIA NFIB NFIX NGF NGFR NHERF1 NIM1K NINJ2 NIPAL4 NKAIN1 NKD1 NKPD1 NLGN1 NLRP3 NMB NMI NMRK2 NNMT NNT NOL12 NOL3 NOTCH3 NPAS2 NPIPB15 NPPA NPPC NPR3 NPTX2 NPY NPY1R NQO1 NR0B1 NR0B2 NR1D1 NR2F1 NR4A3 NRAP NRCAM NRG1 NRG3 NRGN NRIP3 NRN1 NRN1L NRP1 NRP2 NRXN2 NSG1 NT5DC3 NT5E NTF3 NTN1 NTNG1 NTNG2 NTRK1 NTRK2 NTRK3 NUCB2 NUF2 NUP62CL NUPR1 NUSAP1 NXPH4 NYAP1 OAF OAZ1 OCA2 ODAD1 ODAM OIP5 OIT3 OLFM1 OLFM2 OLFML2A OLFML2B OLFML3 OLR1 OOSP1 OPCML OPRL1 OR2H2 ORC1 ORC6 OSCAR OSGIN1 OSMR OSR1 OSTC OTUD3 OTULINL OXCT1 P2RX1 P2RX6 P2RY6 P3H1 P3H3 P4HA1 P4HA2 P4HA3 P4HB PADI2 PAIP2B PALD1 PALM2AKAP2 PALM3 PAMR1 PANX2 PAPPA PAPSS2 PAQR9 PARD6A PARP12 PARP14 PARP15 PARP16 PARP3 PARP9 PARPBP PARVA PBK PBX3 PBX4 PCBP3 PCDH10 PCDH17 PCDH18 PCDH20 PCDH8 PCDHAC2 PCDHB11 PCDHB13 PCED1B PCK2 PCLAF PCOLCE PCOLCE2 PCSK1N PCSK4 PCSK6 PCYT1B PDCD1 PDE11A PDE1A PDE1B PDE1C PDE3A PDE4A PDE4B PDE4C PDE5A PDE6G PDE7A PDE7B PDGFB PDGFC PDGFD PDGFRB PDIA3 PDIA4 PDIA5 PDIA6 PDK4 PDLIM2 PDLIM3 PDPN PDYN PDZD4 PEAR1 PEG10 PELI2 PFKFB3 PFKFB4 PGAM2 PGBD5 PGGHG PGK1 PHACTR1 PHACTR2 PHACTR3 PHGDH PHLDA1 PHLDA2 PHLDB1 PHLDB2 PHOX2B PHYHIP PID1 PIERCE1 PIEZO2 PIF1 PIGH PIK3AP1 PIK3R3 PIMREG PIP5KL1 PITPNM3 PITX2 PITX3 PKIB PKM PKMYT1 PKN3 PKNOX2 PKP2 PLA2G12B PLA2G2A PLA2R1 PLAC1 PLAC8 PLAT PLAU PLAUR PLB1 PLCE1 PLCH1 PLCXD3 PLEKHF1 PLEKHG5 PLK1 PLK4 PLOD2 PLPP2 PLPP5 PLXND1 PMAIP1 PNMA2 PNMT PNOC PNPLA3 POC1A PODN PODXL PODXL2 POFUT4 POLA2 POLE POLE2 POLQ POLR3G POPDC1 POSTN POU3F1 POU5F1 PPARG PPARGC1B PPFIA2 PPFIA3 PPIB PPM1L PPME1 PPP1R13L PPP1R14A PPP1R1A PPP1R1C PPP1R3A PPP1R3E PPP2R2C PPP2R3A PPP2R5B PRAG1 PRC1 PRDM12 PRDM16 PRDM5 PRDX1 PRDX4 PRDX6 PRICKLE2 PRIM1 PRIMA1 PRKAA2 PRKCB PRKCG PRKD3 PRKG1 PRKG2 PRMT8 PROK1 PROM1 PRPH2 PRPS2 PRR11 PRR15 PRR22 PRR32 PRRG3 PRRT1 PRRX1 PRRX2 PRSS12 PRSS16 PRSS23 PRSS27 PRSS35 PRSS53 PRSS57 PRTFDC1 PRUNE2 PSAPL1 PSAT1 PSD PSD3 PSMB8 PSMB9 PSRC1 PTCD2 PTCHD4 PTGDS PTGER1 PTGER2 PTGER3 PTGES PTGIR PTGIS PTGS1 PTHLH PTPN21 PTPN3 PTPRCAP PTPRH PTPRN PTTG1 PTX3 PVALB PXDC1 PYCR1 PYROXD2 QPCT QRFPR RAB11FIP4 RAB15 RAB17 RAB26 RAB33A RAB37 RAB38 RAB39B RAB3A RAB40A RAB43 RAB8B RAC2 RACGAP1 RAD18 RAD51 RAD51AP1 RAI14 RAMP1 RAPGEF3 RARRES2 RASD1 RASGEF1A RASGRF1 RASGRP1 RASL11A RASL12 RASSF10 RASSF3 RASSF7 RASSF9 RAVER2 RBFOX1 RBL1 RBM11 RBM20 RCAN1 RCN3 RCOR2 RD3L RDH10 RDM1 REC8 RECQL4 RELB RELL2 RELN REPS2 RFC3 RFESD RFLNB RFPL1 RFX2 RGCC RGS1 RGS10 RGS13 RGS14 RGS16 RGS2 RGS4 RGS9 RHBDD2 RHEBL1 RHEX RHOJ RHOU RICTOR RIMKLA RIN1 RIN3 RIPK4 RIPOR2 RMDN2 RMI2 RNASE4 RND3 RNF113A RNF125 RNF128 RNF135 RNF152 RNF180 RNF187 RNF207 ROBO2 ROBO3 ROM1 RPE65 RPL22L1 RPN1 RPRM RPS6KA2 RRM1 RRM2 RSPH9 RSPO2 RSPO3 RSRP1 RTBDN RTKN2 RTN1 RTN3 RTN4R RTN4RL2 RUMY1 RUMY2 RUNDC3A RUNX1 RUNX2 RUNX3 RYR2 S100A10 S100A8 S100A9 S100Z S1PR5 SACK1D SACS SAMD13 SAMD15 SAMD4A SAMD5 SAP25 SAPCD2 SARM1 SASS6 SBK2 SCARA3 SCARF1 SCD5 SCG2 SCG5 SCHIP1 SCN1B SCN3B SCN4B SCN7A SCRG1 SCRN3 SCUBE1 SCUBE3 SDC1 SDF2L1 SEC11C SEC14L2 SEC14L5 SEC24D SEC61A1 SEC61B SEC61G SEC63 SEL1L SELENOK SELENOM SELENOS SEMA3C SEMA6A SEPTIN11 SEPTIN3 SEPTIN4 SERP1 SERPINA3 SERPINA5 SERPINE1 SERPINE2 SERPINF2 SERPINI1 SERTAD4 SERTM2 SESN3 SEZ6L2 SFMBT2 SFRP2 SFRP4 SFRP5 SFXN2 SGCD SGCG SGK1 SGMS2 SGO1 SGO2 SH2D1B SH2D3C SH2D4A SH3BGRL3 SH3D19 SH3GL2 SH3TC1 SHANK1 SHCBP1 SHFL SHISA2 SHISA3 SHISAL1 SHMT2 SHROOM4 SIAE SIPA1L2 SIX2 SKA1 SKA2 SKA3 SLC11A1 SLC12A8 SLC13A3 SLC16A10 SLC16A12 SLC16A13 SLC16A3 SLC16A4 SLC16A9 SLC17A7 SLC17A9 SLC19A3 SLC1A1 SLC1A3 SLC1A4 SLC1A5 SLC1A6 SLC22A3 SLC22A31 SLC24A3 SLC25A21 SLC25A34 SLC25A41 SLC25A45 SLC27A3 SLC2A1 SLC2A13 SLC2A3 SLC2A4 SLC2A5 SLC30A2 SLC33A1 SLC35B1 SLC35E1 SLC35F1 SLC35F2 SLC35F3 SLC35G1 SLC35G2 SLC35G5 SLC38A4 SLC38A5 SLC38A8 SLC3A2 SLC43A1 SLC46A1 SLC47A1 SLC4A4 SLC50A1 SLC5A1 SLC5A3 SLC5A9 SLC6A17 SLC6A20 SLC6A4 SLC6A9 SLC7A11 SLC7A2 SLC7A3 SLC7A4 SLC7A5 SLC7A7 SLC8A2 SLC8A3 SLF1 SLFN12 SLFN13 SLIT2 SLITRK4 SLMAP SLN SMAD6 SMC4 SMCO1 SMCO4 SMIM2 SMIM24 SMOC1 SMTN SNAI1 SNAI2 SNAP23 SNAP25 SNAP91 SNCB SNED1 SNTG2 SOAT2 SOCS3 SOFU1 SORBS2 SOSTDC1 SOX18 SOX2 SOX4 SOX5 SOX8 SOX9 SP100 SP110 SPAG4 SPAG5 SPARC SPARCL1 SPATA13 SPC24 SPC25 SPEF1 SPHKAP SPINK1 SPINK4 SPMIP5 SPMIP6 SPMIP8 SPN SPOCD1 SPOCK1 SPON1 SPON2 SPP1 SPTBN4 SPTLC3 SQOR SREBF1 SRGAP2 SRGAP2B SRI SRL SRPK3 SRPRB SRPX SRPX2 SRRM3 SSC5D SSPN SSR2 SSR4 SST SSTR3 ST6GAL2 ST6GALNAC5 ST8SIA5 STAC STAC2 STAG3 STAMBPL1 STAR STARD8 STAT4 STC1 STC2 STEAP3 STIL STK17B STMN1 STMN2 STMN3 STOM STON1 STON1-GTF2A1L STRIP2 STT3A STUM STX5 STXBP6 SULF1 SULF2 SULT1A2 SULT1C2 SULT1C4 SUSD2 SUSD5 SUV39H1 SV2C SYBU SYCE3 SYN2 SYNDIG1 SYNGR3 SYNJ2 SYNPO SYNPO2 SYNPO2L SYNPR SYP SYT11 SYT3 SYT4 SYT7 SYT9 SYTL2 SYTL4 SYVN1 TAC1 TACC3 TAF4B TAFA2 TAFA4 TAGLN2 TAGLN3 TAMALIN TAPBP TBC1D1 TBL2 TBX15 TBX20 TBX21 TBX3 TBXA2R TCAF2 TCEAL1 TCF19 TCF21 TCF7 TCIM TCN1 TDO2 TEAD4 TECTA TEKTIP1 TENM2 TENM3 TENM4 TENT5B TENT5C TESMIN TET1 TEX22 TEX35 TFAP2A TFAP2C TFPI2 TFR2 TGFA TGFBI TGFBR2 TGFBR3L TGM2 THBD THBS1 THBS2 THEMIS2 THPO THSD7A THY1 TIAM2 TIGD4 TIMELESS TIMP1 TIMP3 TIMP4 TINCR TIPE3 TK1 TKT TLCD2 TLCD3A TLCD3B TLE1 TLR4 TMCC3 TMCO4 TMED2 TMED3 TMED7-TICAM2 TMED9 TMEM100 TMEM119 TMEM125 TMEM131L TMEM132B TMEM132E TMEM139 TMEM145 TMEM158 TMEM164 TMEM178A TMEM178B TMEM191B TMEM191C TMEM200C TMEM220 TMEM225B TMEM255A TMEM31 TMEM35A TMEM40 TMEM45A TMEM52 TMEM63C TMEM71 TMEM72 TMEM74B TMEM81 TMEM86B TMEM88 TMEM9 TMOD3 TMPO TMSB10 TMSB15A TMSB4X TMT1A TMTC2 TNC TNFAIP2 TNFRSF10A TNFRSF11B TNFRSF1B TNFRSF9 TNFSF9 TNMD TNNC2 TNNI3 TNNI3K TNNT3 TNS1 TNS2 TNS3 TOE1 TOGARAM2 TOP2A TOX TOX2 TPBG TPBGL TPI1 TPO TPPP3 TPX2 TRAIP TRAK2 TREM1 TREX1 TRH TRIB3 TRIL TRIM14 TRIM22 TRIM27 TRIM36 TRIM38 TRIM45 TRIM59 TRIM6 TRIM9 TRIP13 TRMT9B TROAP TRPS1 TRPV2 TSGA10 TSHZ2 TSHZ3 TSPAN11 TSPAN18 TSPAN7 TSPEAR TSPYL2 TSSK3 TTBK1 TTC17 TTK TTYH1 TUBA4A TUBB1 TUBB2B TUBB3 TULP3 TUNAR TVP23C-CDRT4 TWIST1 TWIST2 TXLNB TYMS TYRP1 UBAP1L UBASH3B UBE2C UBQLNL UCK2 UCP2 UHRF1 ULBP1 ULBP3 UNC13A UNC5A UNC5C UNC5CL UNC5D UNC93B1 UPK1A UPK2 UPP1 UST UTP14A UTS2R VAMP8 VASH2 VASN VAT1L VAV3 VCAM1 VCL VDR VEGFC VGF VGLL3 VIM VIP VTN VWA8 VWCE VWDE WARS1 WDFY2 WDR54 WDR5B WDR62 WDR76 WDR86 WEE1 WFDC2 WFIKKN1 WIPF3 WNT10B WNT2 WNT5A WNT9A WSCD1 WSCD2 XBP1 XIRP1 XIRP2 XPO4 XRCC2 XRCC4 YAP1 YBX3 YPEL4 ZBED3 ZBTB38 ZCCHC12 ZDHHC1 ZEB2 ZFHX4 ZFP2 ZFP36L2 ZFP57 ZFPM2 ZFYVE28 ZGLP1 ZIC3 ZMAT1 ZMAT3 ZNF107 ZNF112 ZNF16 ZNF296 ZNF33B ZNF367 ZNF385B ZNF385D ZNF449 ZNF462 ZNF469 ZNF470 ZNF485 ZNF540 ZNF618 ZNF667 ZNF69 ZNF804A ZNG1F ZPLD1 ZSCAN1 ZSCAN23 ZSWIM5 ZWINT

Column: 41467_2024_46928_MOESM8_ESM.xlsx-Fig_4-Unnamed_17
Genes (58): ACVRL1 ADAMTS2 ANPEP APELA COL12A1 COL1A1 COL1A2 COL25A1 COL3A1 COL5A3 COL8A1 CRISPLD2 CSGALNACT1 CTSK CXCL8 CYP1B1 EGFLAM ELN EMILIN1 FBLN5 FBN1 FLI1 FN1 GATA3 GPC3 GPM6B GREM1 HOXA3 ITGA4 ITGA8 LOX LPAR1 MAPK11 MFAP4 MYH7 NPR3 NTNG1 PDGFRB PITX2 POSTN POU5F1 PPARG PTX3 RHOJ SCARA3 SERPINE1 SFRP2 SGCG SNAI2 SPARC SRPX2 SULF2 TFAP2A TGFBI THY1 TNFAIP2 TWIST1 VAV3
